Paper: PMC11521414
Source: Rummagene, which extracts columns of genes from supplementary tables. Genes are given as human symbols even where the study used another organism, and not in the table's order.

Column: Supplementary_material-Suppl.2-s2.docx-0-Supplementary_Table_2_Reference_and_target_genes_quantified_by_RT-qPCR_in_XLA_patients_and_controls
Genes (12): TLR3, BTK, HPRT1, REL, IRAK2, UBE2N, TFRC, GAPDH, PIK3R4, TLR6, TLR10, RIPK2
